Source: Rummagene, which extracts columns of genes from supplementary tables. Genes are given as human symbols even where the study used another organism, and not in the table's order.

Genes (5): CCR7, CD68, CLDN5, PTPRC, YES1
Column: fbioe-06-00026.nxml--Primers
Caption: Animal-to-animal recording variability was leveraged to analyze correlations with mRNA expression at a chronic (**1**)  Overview of significant Pearson correlation at 14 weeks for (A) neuroinflammation markers, (B) blood–brain barrier (BBB) markers, (C) leukocyte infiltration markers, and (D) inflammation markersCD68Yesclaudin-5NoCD45CCR7Arg-1

Paper: PMC5880884
